Paper: PMC11755340
Gene lists read by software from the paper's tables and supplementary files (Rummagene). Names were converted to human gene symbols, whatever the organism studied; row order is not kept.

Column: mmc2.xlsx-WAN-Gene_names
Genes (59): A2ML1, AHNAK, ALOX12B, ANXA1, APOD, ARG1, ATP5F1A, AZGP1, C3, CALML3, CALML5, CAT, CPA4, CSTA, CTSG, DCD, DDX3X, DSC1, EEF2, EPPK1, FABP5, H4C1, HAL, HNRNPK, HSP90AA1, IVL, LACRT, LCN2, LDHA, LGALS7, LTF, MPO, MYH10, NCCRP1, PDIA6, PIP, PKM, POF1B, PRDX2, PSMB5, RAB14, RPL12, RPL3, RPL6, RPS13, RPS6, S100A14, S100A8, S100A9, SERPINB12, SERPINB3, SFN, SFPQ, TF, TGM1, TPI1, TPM3, TXN, YWHAE
